Gene lists read by software from the paper's tables and supplementary files (Rummagene). Names were converted to human gene symbols, whatever the organism studied; row order is not kept.

Genes (9): C12orf57, C2, C3, C4A, C5, C6, C7, C9, SUPT20H
Column: main.nxml--Code; mmc1.docx-1-Code; mmc1.docx-2-Causes; mmc1.docx-3-Causes; mmc1.docx-4-Causes; and 11 more
Caption: of the causes, these SVTNNs were converted into crisp values using the Eq. (6). **Table 4**  Final importance weights of the causes of boiler accidentsC1C2C3C4C5C6C7C8C9C10C11C12C13C14

Paper: PMC9193911
